Source: Rummagene, which extracts columns of genes from supplementary tables. Genes are given as human symbols even where the study used another organism, and not in the table's order.

Genes (16): BRCA1, MSH4, AXDND1, TTL, ABCF1, JADE2, IMP4, PRKD2, SSRP1, ROR1, AKTIP, RPGRIP1, MTIF3, ZNF784, ARHGAP20, HMBS
Column: dvaf019.nxml-Table_4-Gene

Paper: PMC12449058
